Paper: PMC10337070
Source: Rummagene, which extracts columns of genes from supplementary tables. Genes are given as human symbols even where the study used another organism, and not in the table's order.

Column: 40478_2023_1610_MOESM7_ESM.xlsx-DEG-Supplementary_table_3_Diferntially_expressed_geens_identified_in_comaprisons_of_chordoma_subtypeas_as_well_as_chudoama_and_nucleus_pulposus_samples
Caption: clusters, as well as between chordomas and NP were identified (listed in Additional File **7**)  Additional file 7. Supplementary tables: DMP - differentially methylated probes, DMR - differentially methylated regions, DEG - differentially expressed genes, GSEA - gene set enrichment analysis, MethExpr_Correlation - correlation of promoter methylation with gene expression, DEG_DMR_Correlation - correlation of differentially expressed genes with methylation in DMRs, DEG_DMR overrepresentation - Overrepresentation analysis of DEGs correlated with DMRs, WGCNA_modules_significance - statistical testing of WGCNA modules association with methylation clusters, Immune_deconvolution - statistical testing of immune cell deconvolution with methylation clusters, conumee - estimation of CNAs in chordoma samples, GSEAlm - GSEAlm estimate of gene expression across chromosomal bands in the whole genome
Genes (995): ABCA1 ABCD2 ABHD17B ABI3 ABL1 ACAA2 ACER2 ACKR1 ACKR3 ACO1 ACRBP ACSL6 ACVRL1 ADA2 ADAM12 ADAM28 ADAM33 ADAMDEC1 ADAMTS7 ADAP1 ADCY1 ADGRA1 ADGRE2 ADGRG5 ADGRG6 ADGRL3 ADORA3 ADRA1A ADRA2A ADRA2C AHR AIF1 AIF1L AIM2 AK3 AKNA ALDH1A1 ALDH1L2 ALDH2 ALDOB ALOX15 ALOX15B ALOX5 ALOX5AP ALS2CL ANKRD18B ANXA6 AOAH APBB1IP APOB APOBEC3D APOBEC3F APOBEC3G APOBEC3H APOC1 APPL2 AQP3 ARHGAP15 ARHGAP20 ARHGAP25 ARHGAP26 ARHGAP4 ARHGAP44 ARHGAP9 ARHGDIB ARHGEF10 ARHGEF3 ARHGEF6 ARID5A ARID5B ARK2N ARRB2 ARRDC5 ARSB ART4 ASB2 ATP2A3 ATP5F1A ATP6V1G1 B3GNT2 B4GALT1 BAG1 BANK1 BCL11A BCL11B BCL2 BEND4 BIN2 BIRC3 BMP3 BMP4 BOC BPIFA1 BPIFA3 BPIFB1 BRD10 BRD3 BST2 BTK BTLA C11orf21 C16orf54 C1QA C1QB C1QC C1R C1orf162 C22orf15 C3 C3AR1 C5AR2 C5orf58 C6orf132 C7 C8G C9orf72 CAAP1 CACNA2D1 CADM3 CALHM6 CAMK1D CAMK4 CAPN13 CAPRIN2 CARD11 CARMIL2 CBFA2T3 CCDC170 CCDC88C CCL11 CCL13 CCL14 CCL18 CCL19 CCL24 CCL3 CCL4 CCL5 CCL8 CCR1 CCR2 CCR4 CCR5 CCR6 CCR7 CCRL2 CD163L1 CD19 CD1A CD1B CD1D CD1E CD2 CD207 CD209 CD244 CD247 CD274 CD300LF CD33 CD37 CD38 CD3D CD3E CD3G CD4 CD40LG CD48 CD5 CD52 CD53 CD6 CD69 CD7 CD72 CD74 CD79A CD79B CD80 CD82 CD83 CD84 CD86 CD8A CD8B CD96 CDC37L1 CDC42SE2 CDC50B CDH3 CDKN1C CDKN2A CEACAM21 CEBPA CELF2 CERK CERS5 CES1 CETP CFAP58 CFP CHAD CHIT1 CHRDL1 CHST13 CIITA CIMIP2B CISH CLDN19 CLEC10A CLMP CLTA CMTM8 CNTNAP3 COL14A1 COL22A1 COL23A1 COL8A2 CORO1A COTL1 CP CPA2 CPA3 CPNE6 CPNE7 CR1 CR1L CREBZF CRISPLD2 CRLF1 CRYGN CSF1R CSF2RB CST1 CST7 CTDP1 CTLA4 CTSG CTSS CTSW CTTNBP2 CXCL10 CXCL11 CXCL12 CXCL13 CXCL16 CXCL9 CXCR3 CXCR4 CXCR6 CYB5A CYBB CYP2S1 CYP3A5 CYP4F22 CYTIP DCAF10 DCAF12 DCANP1 DCBLD1 DCUN1D5 DDAH2 DDIT4 DDX25 DENND1C DENND2D DENND3 DHRS9 DIPK1B DMPK DNAJA1 DNAJB5 DNASE1L1 DOCK10 DOCK2 DOCK8 DOK2 DOK3 DOLK DPH6 DPP7 DPYS DRAM2 DSCAML1 DTX4 DUOX2 DUSP2 DYNC2H1 EBI3 ECPAS EDC3 EEIG1 EFNA5 EGFL6 ELAPOR1 ELAVL2 ELMO1 EOMES EPHB2 ERMN ERMP1 ERP27 ESPN ETV7 EVI2B EVL F13A1 F2RL1 FAAP24 FAM107B FAM120AOS FAM171A1 FAM53A FAM53B FAM78A FASLG FAT2 FBLN5 FBP1 FCER1G FCER2 FCGR2B FCGR3A FCMR FCN1 FER1L6 FERMT3 FEZ1 FGD2 FGR FHAD1 FHIP1B FLI1 FMO2 FNBP1 FOLR2 FOSB FOXL2NB FOXM1 FOXN3 FPR3 FRAT1 FRAT2 FRZB FUCA1 FUT7 FXYD2 FYB1 GABRG2 GALNT6 GAPT GAPVD1 GATD1 GBA2 GBGT1 GBP5 GCKR GCNT4 GDI2 GFI1 GFRA2 GIMAP1 GIMAP4 GIMAP5 GIMAP6 GIMAP7 GIMAP8 GLIPR2 GLRA3 GMFG GMIP GMPR GNB4 GOLM1 GPR132 GPR137B GPR141 GPR15 GPR160 GPR171 GPR174 GPR18 GPR183 GRAP2 GREM1 GRHPR GRIA3 GRIP1 GRTP1 GZMA GZMH GZMK GZMM HAUS1 HAUS6 HBB HCK HCLS1 HCST HDAC9 HERC2 HINT2 HLA-A HLA-C HLA-DMA HLA-DMB HLA-DPA1 HLA-DQB1 HLA-DRB1 HOOK3 HOXA10 HOXA2 HOXA7 HOXB3 HOXB6 HPGDS HPSE HRNR HS3ST2 HSDL2 ICOS ICOSLG ID2 IDO1 IFI16 IFI44L IFIH1 IFITM5 IFNAR2 IFNG IFNK IFT74 IGF2BP1 IGFBP7 IGLL5 IKZF1 IKZF3 IL11RA IL12RB1 IL17RD IL18R1 IL18RAP IL1B IL1R1 IL21R IL23R IL24 IL27RA IL2RA IL2RB IL2RG IL34 IL4R IL6 IL7R ILDR2 INMT INPP5D IPCEF1 IQGAP2 IQGAP3 IRAG1 IRAG2 IRF4 IRF8 IRX1 ISG15 ITGA4 ITGA5 ITGAL ITGAX ITGB2 ITIH3 ITIH5 ITPRIP JAK2 JAK3 JAKMIP1 JAML JCHAIN KATNIP KCNA3 KCNA5 KCND2 KCND3 KCNE3 KCNK5 KCTD12 KCTD5 KHDRBS2 KIAA1549L KIAA1958 KIF21B KIF26B KIT KITLG KLF9 KLHDC8B KLHL6 KLRG1 KRTAP5-11 LAG3 LAIR1 LAPTM5 LCK LCP1 LCP2 LFNG LGALS9 LGI3 LILRB1 LIMD2 LOXL3 LPAR1 LPXN LRFN1 LRP3 LRRC25 LRRC3 LRRC8A LTB LTF LY86 LY9 LYN LYNX1 LYZ MAFB MAL MAL2 MAP3K1 MAP3K8 MAP4K1 MARCHF1 MAST4 MBNL3 MCU MEGF11 MEGF6 MEGF9 MELTF MERTK MFAP4 MFNG MGAT3 MGAT4A MOB3A MOB3B MPEG1 MPP7 MS4A1 MS4A2 MS4A4A MS4A6A MS4A7 MSC MTAP MTSS2 MUC16 MUC5AC MUSK MVB12B MX2 MYB MYCL MYLIP MYO10 MYO19 MYO1F MZT1 NAA40 NAP1L4 NBPF11 NBPF8 NCF4 NCKAP1L NCOR2 NDST2 NDUFA6 NDUFB6 NEK6 NET1 NFKBIA NGEF NICOL1 NKD1 NKG7 NKX6-1 NLRC3 NLRP6 NMU NOD2 NOL6 NPDC1 NPIPA7 NPTX1 NPTXR NR5A2 NRCAM NRIP3 NTF3 NTRK3 NUAK2 OASL OGDHL OLFM2 ORMDL3 OTUD1 OXNAD1 P2RX1 P2RX5 P2RY10 P2RY13 PALD1 PAM16 PANK1 PANX2 PARM1 PARP8 PARVB PARVG PAX5 PBX2 PCDH7 PCED1B PCSK1N PCSK5 PDCD1 PDCD1LG2 PDE6G PDE7B PDK4 PDPN PDXDC1 PELI2 PHACTR1 PHF5A PHOSPHO1 PIERCE1 PIK3AP1 PIK3CD PIK3CG PIK3R5 PIK3R6 PIM1 PIMREG PIP4K2A PLA2G2D PLAA PLCG2 PLCH2 PLCL1 PLD4 PLD5 PLEK PLEKHO1 PLGRKT PLIN2 PLXNA4 PLXNC1 PNMA3 PNMA8B POMC PON3 POTEC POU2AF3 POU5F1B PPL PPME1 PPP1R16B PPP1R1B PPP4R4 PRDM1 PRF1 PRKAR2B PRKCB PRKCQ PRKX PRPF40B PRR5 PSIP1 PSTPIP1 PSTPIP2 PTAFR PTGDR PTGDS PTGER2 PTGES2 PTGFR PTGS1 PTPN22 PTPN6 PTPN7 PTPRC PTPRCAP PTPRT PTRH1 PYCARD PYHIN1 PZP R3HDM2 RAB33A RAB37 RAC2 RACGAP1 RANBP6 RAPGEF1 RASAL3 RASD1 RASGRP1 RASGRP2 RASL11B RASSF2 RASSF5 RBM38 RBM47 RFTN1 RFX3 RGL1 RGP1 RGS18 RGS7BP RHCG RHOH RHOU RIGI RILP RIMS1 RIMS3 RIPOR2 RNASE6 RNF125 RNF150 RNF166 RNF212 RNF38 RORB RP1 RPL10 RPP38 RPTN RSAD2 RSPH3 RTCB RUNX3 S100A8 S1PR1 S1PR4 SAMD11 SAMHD1 SAMSN1 SARM1 SASH3 SBF2 SCARA5 SCG5 SCML1 SCML4 SCN4A SDK1 SECTM1 SEL1L3 SELENOP SELPLG SEPTIN3 SERPINA1 SERPINA5 SERPINB9 SERPINF1 SERPING1 SGPL1 SH2D1A SH3BP1 SH3TC1 SHANK2 SHISA3 SIGIRR SIGLEC1 SIGLEC14 SIGLEC5 SIGLEC8 SIGMAR1 SIM1 SINHCAF SIRPB2 SIRPG SIT1 SLA SLA2 SLAMF1 SLAMF8 SLC16A9 SLC24A4 SLC25A51 SLC28A1 SLC29A3 SLC2A6 SLC30A8 SLC31A2 SLC38A5 SLC39A8 SLC40A1 SLC4A10 SLC4A4 SLC7A7 SLC8A3 SLC9A2 SLC9A5 SLC9A7 SLCO2B1 SLITRK2 SLX4 SMAD2 SMAP2 SMARCA2 SMU1 SNAI3 SNAP25 SNAP91 SNAPC3 SNCA SNX20 SOD3 SORL1 SP140 SPAG6 SPATA13 SPDEF SPI1 SPIB SPIC SPN SPNS3 SPOCK2 SPOCK3 SPRY1 SPTSSB SSBP3 ST14 ST6GALNAC4 ST6GALNAC6 ST8SIA4 STAC STAP1 STAT1 STK17B STK32A STK38 STOML2 STON2 STUM SUCNR1 SUSD3 SVEP1 SYT13 SYTL5 TACR2 TAGAP TASL TBC1D10B TBC1D13 TBC1D2 TBC1D22A TBC1D26 TBX21 TBXAS1 TC2N TCF7L1 TCN2 TENT5C TESPA1 TFAP2C TFEC TGDS THAP8 THEMIS THEMIS2 TIFAB TIMD4 TIPE2 TLN1 TLR10 TLR4 TLR7 TLR8 TLR9 TM7SF3 TMC6 TMC8 TMEM101 TMEM119 TMEM131L TMEM132D TMEM150B TMEM176A TMEM176B TMEM200B TMEM247 TMEM254 TMEM26 TMEM273 TMEM35A TMEM51 TMT1A TNF TNFAIP3 TNFAIP8 TNFRSF1B TNFRSF21 TNFRSF25 TNFSF10 TNFSF12 TNFSF13B TNFSF14 TNFSF18 TNFSF8 TOB2 TOM1L2 TOMM5 TOP1MT TOPORS TOX2 TP53I11 TPSAB1 TPSB2 TRABD2B TRAF1 TRAF3IP3 TRAT1 TREML2 TRIM14 TRIM21 TRIM54 TRPV6 TSC1 TSPAN18 TSPAN33 TST TTC24 TTC39B TTC39C TUBB4A TXN TYROBP UBAP1 UBAP2 UBASH3A UBASH3B UBD UBE2O UBE2R2 UBN1 UGCG UGGT2 UNC5D USH2A VAV3 VCAM1 VCP VPREB3 WAS WBP1L WDFY4 WDR59 WDR86 WFDC11 WIPF3 WWC1 XBP1 XCL2 XYLT1 YWHAH ZAP70 ZBED2 ZBTB5 ZC3H7A ZFAND5 ZFHX3 ZFP36L2 ZIC2 ZNF189 ZNF366 ZNF442 ZNF467 ZNF516 ZNF595 ZNF618 ZNF629 ZNF658 ZNF670 ZNF683 ZNF723 ZNF804A ZNF844 ZNF879

Column: 40478_2023_1610_MOESM7_ESM.xlsx-MethExpr_Correlation-Supplementary_table_5_The_results_of_the_analysis_of_correlation_between_gene_promoter_methylation_and_gene_expression_levels
Genes (576): ABCA3 ABCF3 ABHD2 ABI3BP ABL2 ABLIM1 ACAA2 ACAN ACLY ACOT11 ADA2 ADAMTS4 AEBP1 AFG3L2 AIF1 AKR1E2 AKTIP ALDOC ANGPTL2 ANKFN1 APOA4 APP APPL2 ARG2 ARHGAP23 ARHGAP32 ARHGAP9 ARID3B ARL4C ATOSB ATP9A B4GALT2 B4GALT4 BATF BIN2 BIRC7 BMP2 BRD1 BRD10 BRMS1L BST2 BTBD19 BTN1A1 C11orf52 C11orf96 C12orf42 C1orf198 C5orf15 C5orf47 CACYBP CAPN15 CASP9 CASS4 CCDC178 CCND2 CD37 CD40LG CD5 CD6 CD84 CD8B CDC42EP3 CDCA4 CDK18 CDKN1A CDX1 CEP350 CFAP300 CHCHD7 CHD3 CHI3L1 CHML CHTF18 CHURC1-FNTB CIMAP1C CLCF1 CLDN19 CLEC2B CLU CNDP2 CNTN3 COBLL1 COCH COL11A1 COL15A1 COL27A1 COL5A2 COL9A3 COLGALT2 CORO1C COTL1 CPLX2 CPO CRLS1 CRYZ CSF1 CSK CSPG4 CSRNP2 CSRP1 CTSZ CXCR6 CXXC5 CYBC1 CYLD CYP4F11 DCK DCTN2 DDO DDX43 DDX59 DDX60 DEFB134 DENND2D DGKG DHX58 DIXDC1 DLC1 DLG2 DNAJB1 DNAJC12 DNAJC24 DOCK9 DOK4 DSC3 DSEL DYNC1LI2 ECRG4 EDIL3 EEIG2 EFCAB13 EFHC2 EIF1AY ELK3 ELMO1 ELOVL4 EML1 EMP1 EMP2 ENG ENO2 EPB41L4A ESCO1 EVI2A EVL EXOC1 EXOC2 FAHD1 FAIM2 FAM20A FAM216B FAM43B FAM53C FAP FARP2 FBP1 FBXL17 FCER1G FERMT3 FGF2 FGFR1 FGFR2 FGL2 FLT1 FMN1 FMOD FNBP1 FNDC3B FNDC4 FOSB FOXC1 FSBP FSD1L FTCDNL1 FURIN FUT4 FXYD1 G3BP1 GADL1 GAL3ST4 GALNT3 GATA2 GBE1 GHDC GIMAP6 GIPC2 GLIPR1 GLIPR2 GMDS GNA11 GNB1 GNB5 GNG11 GOT2 GPR158 GPR183 GPR65 GPRIN3 GPT2 GRIN3A GSTM1 GSTM5 GTF2IRD1 H6PD HAS2 HCLS1 HDAC9 HECTD2 HELZ HENMT1 HHIPL1 HHLA2 HLA-B HLA-DQA1 HLA-DRB1 HMGCLL1 HNF4G HNRNPD HNRNPR HRH2 HSD17B8 HSPB7 HYAL1 HYCC1 IFITM1 IGF2 IL17RB IL1B IL32 IL6 IL7 ING1 INHBA INPP5A INPP5D INPP5F IQGAP3 ISLR ITPRIP IVNS1ABP JAK3 JPH2 KALRN KCNA3 KDSR KIAA1191 KMT2A KRT15 KRT19 LAG3 LAMB3 LAPTM5 LARP6 LARP7 LAT LCK LCN12 LCN2 LCP1 LGALS3BP LMO3 LMOD3 LOXL2 LPCAT3 LRP12 LRP2 LRP4 LRRFIP2 MACIR MAFK MAK MAN2A1 MANEAL MAP10 MAP9 MARCHF1 ME1 MFAP2 MFSD2A MGST1 MIA MICAL2 MICU2 MILR1 MMP2 MOB3C MPP7 MRGPRF MRPL55 MSS51 MSTO1 MTMR7 MTX3 MUSTN1 MXRA8 MYH10 MYH9 MYOC MYOT NAA15 NAPB NAV2 NDRG1 NDUFV2 NEBL NFKB2 NINL NKX6-1 NLRC5 NLRP1 NNMT NPBWR1 NPHP4 NPIPA5 NRAP NRP2 NSD1 NT5E NTN4 NUDT4 NUP210L NXPE3 ODC1 ODF2 ODR4 OR2A1 OR51E2 OR52E6 OSBPL9 OSGIN1 PACC1 PAG1 PAPSS2 PCDHAC2 PCDHB4 PDCD4 PDE8A PDLIM4 PDZK1 PER2 PEX5 PGM3 PHC2 PIK3C2A PINLYP PKD2 PKP1 PLA2G2A PLA2G5 PLAC8 PLCB1 PLCB2 PLEK PLEKHG4 PLIN2 PLXNB1 PMP2 PMS2 PNP POFUT2 POLR2B PON2 POPDC3 PPFIBP1 PPRC1 PRDM2 PRELP PRKCB PRKCD PROP1 PRR5L PRX PSTPIP1 PTCD2 PTGS2 PTK2 PTK2B PTMA PTN PTPN12 PTPN22 PTPN7 PTPRCAP R3HDM2 RAB11FIP5 RAB17 RAB20 RAB2B RAF1 RAPGEF3 RAPH1 RASL11A RASL12 RASSF2 RASSF8 RAVER2 RBM11 RBMXL1 RC3H1 RCN3 RETREG1 REV1 RGMA RHD RIMOC1 RNASE1 RNASE3 RNF133 RNF152 RNF212 ROCK1 RPH3AL RPL6 RTN4 RUNX1 S100A16 S100A4 S100B S1PR4 SAA1 SASH3 SCIMP SCRG1 SCRN1 SCTR SDHC SEC16A SECISBP2L SEH1L SELPLG SEMA3A SERGEF SERPINA5 SERTAD2 SETBP1 SFRP1 SH2D2A SH2D4A SH3TC2 SIRT1 SIX4 SLAMF1 SLC13A1 SLC16A14 SLC16A5 SLC1A5 SLC24A4 SLC30A9 SLC35F3 SLC43A3 SLC49A3 SLC4A11 SLC6A16 SLC6A6 SLC6A8 SLCO3A1 SMAD7 SMAGP SMARCC1 SMC5 SMIM3 SMTN SNN SNORC SNRNP40 SOAT2 SOCS5 SOX9 SP140L SPARC SPESP1 SPMIP6 SPOCK2 SPRY2 SPSB1 SPTSSA SQLE SRGN ST6GALNAC5 STARD13 STK17B STK38L STPG1 SUSD5 SYCP2 TADA1 TAF8 TAS1R1 TBC1D15 TBL1Y TBXT TCEAL7 TCN2 TEAD1 TENT5B TEX2 TGFBRAP1 TGIF1 TIAM2 TIMD4 TIMP2 TLCD4 TM4SF19 TMC8 TMEM176A TMEM200C TMEM204 TMSB4Y TMX3 TNFSF10 TNFSF14 TNIP2 TOPAZ1 TOR1B TP53INP1 TPD52L1 TRAF5 TRAPPC8 TREM1 TREML2 TRIM22 TRIM47 TRPS1 TSG101 TSPAN14 TSPAN9 TTC22 TTC23 TTLL5 TUBA8 TUBB6 TUBGCP5 TUFT1 TULP4 TUT7 TXNDC5 UAP1 UBR2 UGP2 UHRF2 UNC13C USP26 USP9Y UTY VEGFA VGLL4 VPS37B VWA1 WAPL WBP2NL WDR77 WDR82 WFIKKN2 WNT2B WNT8A XYLT1 YPEL1 ZC3H7A ZFHX3 ZFY ZMIZ1 ZNF385D ZNF404 ZNF407 ZNF417 ZNF503 ZNF532 ZNF536 ZNF541 ZNF550 ZNF563 ZNF791 ZNF831 ZRANB1 ZSCAN29 ZZZ3

Column: 40478_2023_1610_MOESM7_ESM.xlsx-DEG_DMR_correlation-Unnamed_1
Genes (205): ADA2 ADAM12 ADAMTS7 ADCY1 ADGRG6 AIM2 ALOX5 ALOX5AP AOAH APBB1IP APPL2 ARHGAP15 ARHGAP20 ARHGAP26 ARHGAP44 ARHGEF10 ARHGEF3 ARRDC5 ASB2 BCL11A BCL2 BMP3 BPIFA3 C5AR2 CACNA2D1 CAMK4 CARD11 CARMIL2 CBFA2T3 CCDC88C CCL8 CCR4 CD37 CD38 CD3G CD53 CD82 CDKN2A CELF2 CHST13 CISH COL14A1 COL22A1 COL23A1 CP CSF1R DENND1C DENND2D DHRS9 DMPK DOCK10 DOCK2 DPYS DSCAML1 EFNA5 ELMO1 EPHB2 EVL FAM107B FAM53B FERMT3 FGR FHAD1 FOXN3 FXYD2 FYB1 GFRA2 GLRA3 GPR137B GPR160 GRAP2 GRIP1 GRTP1 HCK HDAC9 HS3ST2 IGLL5 IKZF1 IKZF3 IL18RAP IL1R1 IL2RA IL34 IL7R IPCEF1 IQGAP2 IRF8 ITGAL ITIH5 JAKMIP1 JAML KATNIP KCNA3 KCND3 LCP1 LRRC3 LYNX1 MAL MARCHF1 MAST4 MEGF11 MEGF6 MOB3A MPP7 MS4A1 MUC16 MYB NGEF NKX6-1 NLRC3 NMU NPTXR NRCAM NTF3 OGDHL PALD1 PAM16 PAX5 PDCD1 PELI2 PHACTR1 PIK3AP1 PIK3CD PIK3CG PIK3R5 PIK3R6 PLCG2 PLCH2 PLXNA4 PLXNC1 PON3 POTEC POU2AF3 PPP1R16B PPP1R1B PRKAR2B PRKCB PRR5 PSTPIP1 PTPN7 PTPRCAP PTPRT PYHIN1 PZP R3HDM2 RACGAP1 RASGRP1 RBM47 RGL1 RHOH RIMS1 RIPOR2 RNF166 RP1 RUNX3 S1PR4 SCARA5 SCML4 SDK1 SEL1L3 SEPTIN3 SHANK2 SINHCAF SIRPG SLC24A4 SLC4A10 SLC4A4 SLC8A3 SLC9A2 SNX20 SORL1 SPI1 ST14 STK32A SYT13 TBC1D22A TBXAS1 TCF7L1 TCN2 THEMIS TMEM132D TMEM176A TMEM176B TMEM51 TNFSF14 TOM1L2 TOX2 TRPV6 TSPAN18 UBASH3A UBASH3B UBD UBE2O UBN1 UNC5D VAV3 WIPF3 WWC1 XYLT1 ZAP70 ZC3H7A ZFHX3 ZNF366 ZNF467 ZNF516

Column: 40478_2023_1610_MOESM7_ESM.xlsx-DEG_DMR_correlation-Unnamed_12
Genes (1022): A4GALT AACS ABCA2 ABCC1 ABCG1 ABHD2 ABI1 ABI3BP ABLIM1 ABLIM2 ABR ABTB2 ACAN ACLY ACOT7 ACSL1 ACSL4 ACSS3 ACTN1 ACTR3B ACTR3C ACVR1 ADAM12 ADAM19 ADAMTS2 ADAMTS4 ADARB2 ADGRD1 ADK ADORA1 ADORA3 ADPRHL1 AFTPH AGAP2 AGO2 AGPAT3 AGPAT4 AK1 AKAP13 AKNAD1 AKR1C2 ALPK3 AMOTL1 ANGPTL1 ANGPTL2 ANK1 ANKDD1A ANKH ANKRD11 ANKRD28 ANKRD6 ANO4 ANO6 ANXA5 AOPEP AP3B2 AP3D1 APP AQP7 ARFGEF2 ARHGAP40 ARHGAP8 ARHGEF12 ARID1B ARID5B ARL8B ARMH4 ARSB ASB7 ATF3 ATP10A ATP2A3 ATP2B4 ATP5MC2 ATP6V1B2 ATP9A ATXN1 AUTS2 AVL9 B4GALNT3 B4GALT1 B4GALT5 BABAM2 BACE2 BAG3 BAHCC1 BAIAP2 BCAT1 BCL2 BCL2A1 BCL6 BFSP1 BIN1 BIRC6 BLVRA BMAL1 BRD10 BRD4 BTBD16 BTBD19 BTN3A2 BTRC C15orf62 C1QTNF1 C5AR2 C8orf74 CA9 CACNA2D3 CACUL1 CADPS2 CAMTA1 CAMTA2 CARD11 CARD16 CARHSP1 CARS1 CASP1 CASZ1 CAVIN2 CBR3 CCDC40 CCDC80 CCDC85C CCDC88C CCDC9B CCN6 CCNG1 CCRL2 CD44 CDC42BPB CDC42EP1 CDC42EP4 CDH23 CDH4 CDH5 CDK2AP1 CDKN2A CEMIP CEMIP2 CERK CERS6 CHADL CHD6 CHD9 CHI3L1 CHIC1 CHLSN CHST11 CHSY1 CILP CLDN4 CLIC4 CLIC6 CLIP1 CLMN CLMP CLPB CLU CMIP CMKLR1 CMPK2 CMSS1 CNIH1 CNNM4 CNTN3 COL11A1 COL12A1 COL13A1 COL15A1 COL16A1 COL18A1 COL1A2 COL27A1 COL2A1 COL3A1 COL4A1 COL4A2 COL5A1 COL5A2 COL6A1 COL6A3 COL7A1 COL8A2 COL9A2 COMP COPB2 CORO1C CPEB1 CPVL CPZ CREM CRIM1 CRIP2 CRISPLD2 CRTAC1 CSRNP1 CTDSP2 CTIF CTNNA1 CTNNA3 CTNNB1 CTSK CUL1 CUL7 CXCR5 CYFIP2 CYTH1 DAAM2 DCBLD2 DCLK1 DCLK2 DCP1A DDO DDX60L DENND11 DENND1C DGKI DHX15 DHX58 DIAPH1 DIP2B DIP2C DIRAS1 DIS3L DISC1 DISP1 DLC1 DLGAP1 DLGAP4 DMPK DMTN DMWD DNAAF9 DNAJA4 DNAJC22 DNER DNLZ DNM1 DNMT3A DOCK2 DOCK5 DOCK9 DOK7 DPT DPYSL3 DSCAML1 DSE DSTN DSTYK DTX1 DUSP1 DUSP14 DUSP7 DYNLT4 DYNLT5 DYRK1A DYSF DZIP1 ECE1 ECHDC1 EEIG1 EFEMP1 EFNA5 EGFLAM EIF4A3 ELK3 ELMO1 EML1 EMP1 ENC1 ENOX1 ENPP6 EPHA2 EPHA4 EPHB2 EPHB3 EPN2 ERF ERG ETS1 ETV1 ETV5 EVI2A EXOC4 EXOC6B EXT2 FA2H FADS2 FAM107B FAM110B FAM151A FAM180A FAM184A FAM20C FAM219A FAM227B FAM43B FAM53B FAP FARP1 FBLN7 FBXL17 FBXL18 FBXO2 FBXO9 FCHSD2 FERMT2 FGD3 FGD4 FGF1 FGF2 FGFBP2 FGFR1 FGFRL1 FHIP1A FHL2 FILIP1L FLII FLNB FMNL2 FMOD FNDC3A FNDC3B FOSB FOXC1 FOXO1 FOXO3 FOXP1 FOXP4 FRY FSCN2 FSIP1 FTCDNL1 FTO FURIN FUT4 FUT8 GALM GALNT1 GALNT15 GALNT16 GALNT18 GAS7 GDF6 GEM GEMIN8 GFI1 GFPT2 GHR GLIS1 GLIS3 GLS GLTP GMDS GNAI2 GNAI3 GPC6 GPR146 GPRIN3 GPSM1 GPX3 GRAMD2B GRAP2 GRB10 GREB1L GRIK3 GRIN2D GRK5 GTF2IRD1 GUCY2C HECTD2 HERPUD1 HHIPL1 HHIPL2 HHLA2 HIBCH HIF1A HIPK2 HIVEP2 HIVEP3 HK1 HNRNPC HOXB6 HOXC4 HPCAL4 HPS4 HS1BP3 HSD17B8 HSDL1 HSPB6 HSPB7 HSPB8 HTRA1 HUNK HYAL1 IARS2 ICA1 IDH2 IFITM10 IFNGR2 IFRD1 IGDCC4 IGF2 IGSF9B IL17D IL17RB IL17RC IL18 IL1R1 IL7 INHBA INPP1 INSYN2B INTS10 INVS IP6K2 IPO5 IPO9 IQCJ-SCHIP1 IRAK2 IRF7 IRS2 IRX3 ISLR ISM1 ITFG1 ITGA11 ITGA3 ITGA5 ITGB6 ITPR1 ITPRIP IVNS1ABP JADE1 JAM3 JARID2 JMJD6 JPH2 KALRN KANK1 KAT6A KCNAB2 KCNH6 KCNK5 KCNMA1 KCNN3 KCTD10 KDM2A KDM4B KDM6B KIAA0040 KIAA0513 KIF13B KIF1B KIFC3 KIRREL1 KIRREL3 KLC1 KLF12 KLF13 KLHL2 KLHL21 KLHL3 KMT2C KNDC1 KRT15 KRT18 KRT19 KRT8 L3MBTL3 L3MBTL4 LAG3 LAMP1 LARP6 LDLRAD3 LDLRAD4 LETM1 LETM2 LGALS3BP LGR6 LHFPL2 LIMCH1 LITAF LMCD1 LMNA LMO3 LNPK LNX1 LONRF2 LOXL2 LOXL3 LPAR1 LPP LRBA LRCH1 LRMDA LRP1 LRP5 LRRC28 LRRC49 LRRC59 LRRC8A LRRN2 LRRN4CL LSP1 LTBP2 LUM LUZP1 LYPD6 LYPD6B LYPLAL1 LYSMD2 MAB21L2 MAEA MAN2A1 MAN2B2 MANBA MANBAL MAP2K3 MAP2K5 MAP3K9 MAP4 MAP4K1 MAP4K4 MAP7D1 MAPK9 MAPKAPK2 MARCHF1 MARCHF3 MARK3 MAST4 MBD5 MBP MCC MCOLN2 MCU MED13L MED20 MED27 MED8 MEF2A MEGF10 MEIS2 MELTF METRNL MFAP2 MFAP4 MFHAS1 MGAT5 MGMT MICAL2 MINDY4 MLEC MLLT10 MMP3 MN1 MNX1 MOB2 MPRIP MRNIP MRPL30 MRPL33 MRPS6 MRTFA MSANTD3 MSI2 MTHFD1L MTMR11 MTMR2 MTURN MVB12B MXRA7 MXRA8 MYH9 MYO1D MYO1E MYO6 NAGK NANOS1 NAV1 NBPF9 NCKAP5L NCOA1 NCOA7 NCOR1 NDRG1 NDUFA9 NEDD4L NEFM NEK7 NFASC NFATC1 NFATC2 NFKB1 NFKBIZ NGEF NGF NHERF2 NIBAN2 NINJ1 NINJ2 NKD2 NLN NLRP1 NMNAT2 NMT2 NNMT NOS1AP NOTCH2 NPFFR2 NPR2 NPTN NR6A1 NREP NRIP2 NRP2 NSUN2 NSUN5 NT5DC2 NUAK2 NUBPL NVL NYAP1 OAF OAS1 OGFRL1 OGN OLA1 OSBPL10 OSBPL1A P2RX7 P2RY2 P4HA2 PACS1 PACSIN1 PAFAH1B1 PAG1 PALM2AKAP2 PAPSS2 PARD3B PARG PAWR PAX1 PBRM1 PBX1 PC PCDHGA1 PCDHGC3 PCOLCE PCSK6 PDCD4 PDE8A PDE9A PDGFC PDLIM1 PDLIM4 PDLIM7 PDPN PDZD2 PER2 PFKFB3 PFKP PFN4 PGPEP1L PHC2 PHF19 PHF2 PHF20 PHF21A PHF3 PHKB PHOSPHO1 PID1 PIEZO1 PIP5K1C PKD1 PKNOX2 PLAC8 PLEKHA7 PLEKHG6 PLEKHM2 PLEKHM3 PLOD1 PLOD2 PLPP2 PLPP7 PLXDC1 PLXDC2 PLXNA2 PLXND1 PMEPA1 PMP22 PNMA8A PODNL1 POGZ POLM POLR3A POMT2 POU2F3 PPCDC PPM1H PPP2R1B PRELP PRF1 PRKACB PRKCA PRKRIP1 PRPF6 PRR5-ARHGAP8 PRX PSD3 PSORS1C1 PTK2B PTPN12 PTPN14 PTPRE PTPRN2 PTPRR PUM1 PXN QPRT R3HDM1 R3HDML RAB11FIP5 RAB1A RAB31 RAB3GAP2 RABGAP1L RAD51C RALGPS1 RAP1B RAP1GAP2 RAPGEF1 RAPGEF5 RARA RARG RASA3 RASAL2 RASGRF2 RASSF1 RASSF8 RBFOX2 RBM20 RBM5 RBMS1 RBMS3 RCAN1 RCBTB1 RCC1 REEP1 REPIN1 REV3L RFX1 RGCC RGS12 RGS16 RGS3 RGS6 RHOH RHOJ RHOU RILPL2 RIN1 RIPK1 RIPOR1 RNF152 RNF157 RNF19B RNF216 RNF217 ROR1 RPA3 RPRD1A RRBP1 RTKN RTN1 RTN4 RUNX1 RUNX3 RYBP RYK S100A3 S100A4 SACK1G SALL4 SAMD10 SAMD12 SAMD4A SAMD5 SAMD9 SCAPER SCARA3 SCHIP1 SCN8A SCRG1 SCTR SCUBE1 SDCBP SDK2 SDS SEMA5A SEPSECS SERPINA5 SERPING1 SERPINH1 SESTD1 SGIP1 SGK1 SH3D19 SH3PXD2A SH3RF1 SH3TC1 SHANK3 SHISA6 SHMT2 SHROOM2 SIAH1 SIPA1L1 SIPA1L2 SIRPA SKI SLC12A7 SLC14A2 SLC15A5 SLC16A1 SLC16A7 SLC1A4 SLC1A5 SLC22A1 SLC25A12 SLC2A12 SLC37A1 SLC38A9 SLC39A11 SLC39A13 SLC39A14 SLC41A3 SLC43A3 SLC7A1 SLC7A5 SLC9A5 SLFN12L SLX4IP SMAD6 SMAD7 SMOC1 SMTN SMYD2 SMYD3 SNAI1 SNX2 SNX24 SNX25 SOCS3 SOD3 SORBS1 SORBS2 SOX6 SPAG7 SPARC SPATS2 SPECC1 SPEG SPEN SPMIP3 SPSB1 SPSB4 SPTLC2 SRBD1 SRGAP1 SRGN SRPK2 SRSF4 SS18L1 SSBP3 SSC5D ST3GAL1 ST3GAL4 STARD13 STAU2 STEAP3 STIM1 STK24 STK38L STK40 STOX1 STPG1 STPG4 STUM STXBP6 SUSD6 SVIL SYNDIG1 SYNE3 SYNJ2 SYT17 SYTL1 TACC2 TAFA3 TANC1 TARS3 TAS1R3 TBC1D1 TBC1D10A TBC1D23 TBC1D8 TBL1X TBPL1 TBXT TCF4 TCF7L2 TCHP TEC TENT4B TENT5A TESMIN TEX14 TEX2 TGFBR1 TGFBR2 TGFBRAP1 TGM1 THRA TIAM1 TIAM2 TIMP2 TLE2 TM4SF1 TMEM108 TMEM11 TMEM132D TMEM163 TMEM170B TMEM178B TMEM232 TMEM71 TMOD3 TMX3 TNC TNFAIP6 TNNT3 TNS3 TOM1L1 TPD52L1 TPM2 TPST1 TRAF3IP2 TREM1 TRIM14 TRIM67 TRIO TRPM8 TRPS1 TRPV4 TSC22D1 TTC22 TUB TUBA8 TULP4 TXLNB TXNIP U2AF2 UBAP1 UBXN11 UBXN7 UCK2 UGGT2 UNK UQCC1 URI1 VAMP8 VAPA VAV2 VGLL4 VPS37B VSTM4 VWA1 VWA3B WDR1 WDR25 WDR33 WDR6 WHRN WNT7B WWC3 WWP2 WWTR1 XKR6 XPNPEP1 XRCC3 YTHDF2 ZAP70 ZBTB17 ZBTB38 ZBTB7A ZC3H10 ZCCHC17 ZDHHC18 ZEB1 ZFHX4 ZFP64 ZFYVE28 ZIC1 ZMIZ1 ZMIZ2 ZMYM1 ZNF280D ZNF292 ZNF335 ZNF385A ZNF385B ZNF407 ZNF415 ZNF503 ZNF541 ZNF578 ZNF703 ZNF827 ZNRF1 ZNRF3 ZSCAN10 ZSWIM4
